Paper: PMC8430576
Source: Rummagene, which extracts columns of genes from supplementary tables. Genes are given as human symbols even where the study used another organism, and not in the table's order.

Column: ijms-22-09378.nxml--Gene
Caption: malady, PRKAG2, Pompe Disease, Noonan syndrome, Wolff-Parkinson-White syndrome, Barth syndrome, Forbes disease, and/or amyloidosis (**Table 2**)  Phenocopies of hypertrophic cardiomyopathyLAMP2AGLGLAGAAPTPN11SOS1RAFIFXNPRKAG2DTNATAZ
Genes (8): AGL DTNA FXN GAA GLA LAMP2 PRKAG2 PTPN11
